Paper: PMC10121618 (part 2 of 2)
Gene lists read by software from the paper's tables and supplementary files (Rummagene). Names were converted to human gene symbols, whatever the organism studied; row order is not kept.

Column: 41467_2023_38001_MOESM16_ESM.xlsx-HSC_KO_ranked_all_p_0_05-1_will_be_ignored
Caption: ranked list of differentially expressed genes in SyncripΔ/Δ HSCs (Δ/Δ vs. f/f; Supplementary Data **13**)  Supplemental Data 13
Genes (1975): AARS2, ABCA1, ABCB7, ABCB8, ABCD2, ABCD3, ABCE1, ABCG1, ABHD12, ABHD16A, ABHD17A, ABHD8, ABI1, ABRACL, ACACB, ACADS, ACADSB, ACBD5, ACBD6, ACER3, ACHE, ACOT7, ACOT8, ACP6, ACSL4, ACSL5, ACTR2, ACTR3, ACTR6, ACVR2B, ACY1, ADAM10, ADAM8, ADAMTS3, ADAMTSL5, ADAT3, ADCK5, ADCY6, ADGRL1, ADK, ADORA2A, ADPGK, ADPRS, ADRB3, ADRM1, AEN, AFAP1, AFF3, AGAP3, AGPAT3, AGPS, AHNAK, AKT1S1, AKT2, ALDH16A1, ALDH3A2, ALDH5A1, ALDH7A1, ALG11, ALG6, ALKBH6, ALKBH7, ALOX5, ALPK1, ALYREF, AMD1, AMIGO1, AMMECR1, AMN1, ANAPC11, ANAPC13, ANGPTL4, ANKHD1, ANKRD13B, ANKRD22, ANKRD49, ANKRD54, ANO10, ANXA1, ANXA3, AOAH, AP1G1, AP1S2, AP2S1, AP3M1, AP3S1, AP5M1, APBA3, APC2, APH1B, API5, APLF, APLNR, APMAP, APOE, APPL1, APRT, AQP9, ARCN1, ARF5, ARF6, ARFGEF1, ARG2, ARHGAP11A, ARHGAP15, ARHGAP18, ARHGAP5, ARHGDIA, ARHGEF10L, ARHGEF6, ARID4A, ARL10, ARL2, ARL5A, ARL6IP4, ARL8B, ARMC1, ARMC5, ARMC6, ARPC5, ARRDC3, ASAH1, ASCC3, ASNSD1, ASPRV1, ATAD1, ATAD3A, ATE1, ATF2, ATF5, ATG3, ATL2, ATM, ATOSB, ATP11B, ATP11C, ATP13A2, ATP13A3, ATP2C1, ATP5F1D, ATP5MC2, ATP6AP2, ATP6V1A, ATP7A, ATP8A1, ATP8B4, ATR, ATRX, ATXN3, ATXN7L2, AVL9, AXIN1, AZIN1, B3GALNT2, B3GALT6, B3GNT2, B3GNT5, B3GNT7, B4GALNT4, B9D2, BABAM1, BAD, BAHCC1, BAX, BBC3, BBIP1, BBS12, BCAM, BCAP29, BCKDHA, BCL2L12, BCL7B, BCL7C, BCLAF1, BEGAIN, BEND3, BEX1, BHLHE40, BIRC2, BIRC3, BLOC1S4, BLTP3B, BMX, BNIP3L, BOK, BOLA1, BOLA2, BOLA3, BRAF, BRCA1, BRCC3, BRD1, BRI3, BRI3BP, BRIP1, BSCL2, BTBD10, BTBD2, BTBD6, BTLA, BUB1, BUD23, BZW1, C12orf57, C1GALT1, C1GALT1C1, CAB39, CAB39L, CACNA1A, CACNB1, CAD, CALCRL, CALM2, CALU, CAMKK2, CANX, CAPN7, CAPZA1, CAPZA2, CARMIL2, CARMIL3, CASKIN2, CASP1, CASP2, CASP3, CAST, CAVIN1, CAVIN2, CAVIN3, CBX2, CBX4, CBX6, CCAR1, CCDC102A, CCDC107, CCDC12, CCDC124, CCDC127, CCDC14, CCDC15, CCDC18, CCDC25, CCDC47, CCDC50, CCDC61, CCDC82, CCDC85B, CCDC86, CCDC88A, CCDC9, CCL3, CCNA2, CCNC, CCND1, CCNE2, CCNG1, CCP110, CCPG1, CCR1, CCR2, CCT6A, CD101, CD164, CD24, CD244, CD300A, CD300LB, CD300LD, CD33, CD44, CD48, CD53, CD55, CD84, CD9, CDC27, CDC34, CDC37, CDC40, CDC42, CDC50A, CDC7, CDC73, CDK13, CDK2AP1, CDO1, CDT1, CEACAM1, CEBPB, CENPB, CENPC, CENPE, CENPF, CENPL, CENPQ, CEP131, CEP170, CEP192, CEP20, CEP290, CEP350, CEP43, CEP76, CEPT1, CERK, CERKL, CGGBP1, CHCHD10, CHCHD6, CHD3, CHEK1, CHFR, CHORDC1, CHP1, CHPF, CHPF2, CHSY1, CHUK, CIAO2B, CIC, CIDEA, CIDEC, CIMAP1B, CIRBP, CISD1, CISD3, CITED2, CITED4, CKAP2L, CKAP5, CKB, CKS1B, CLDN1, CLEC4E, CLEC5A, CLEC7A, CLK4, CLPP, CLSTN3, CLTA, CLTB, CLTC, CLU, CMPK1, CMTM8, CNBD2, CNEP1R1, CNIH2, CNNM1, CNOT1, CNOT4, CNOT6, CNOT6L, CNOT7, CNTD1, CNTRL, COL18A1, COL4A1, COMMD9, COMTD1, COP1, COPA, COPB1, COPB2, COPE, COPG2, COPS2, COQ8A, COX14, COX17, COX5B, COX6A1, COX7A2L, COX8A, CPA3, CPD, CPEB2, CPEB4, CPNE3, CPXM1, CRBN, CREB1, CREBZF, CRIPT, CRISPLD2, CRLF2, CROT, CRTAP, CRTC3, CSDE1, CSE1L, CSF1R, CSGALNACT2, CSNK1G2, CTDSPL2, CTF1, CTNS, CTSC, CTSE, CTU2, CUEDC1, CUL1, CUL2, CUL4B, CWF19L2, CXCR2, CXCR3, CXXC5, CYB5R4, CYBB, CYLD, CYP39A1, CYRIB, DALRD3, DAPK3, DARS1, DAZAP1, DAZAP2, DBP, DCAF1, DCAF15, DCAKD, DCLRE1C, DCTN3, DCTPP1, DDA1, DDIAS, DDIT4, DDRGK1, DDT, DDX1, DDX3X, DDX49, DDX5, DDX60, DEDD2, DEF6, DEGS1, DENND10, DEPDC1, DEXI, DGCR6, DGKH, DHRS9, DHRSX, DHX15, DHX35, DHX36, DHX40, DIPK1A, DIPK1B, DMTF1, DMWD, DMXL2, DNAAF5, DNAJC13, DNAL4, DNLZ, DNM1L, DNPH1, DNTT, DNTTIP2, DOCK11, DOCK2, DOHH, DOK2, DOP1A, DPM3, DPP8, DPY19L4, DRAM2, DRAP1, DSTN, DTL, DTX2, DUS3L, DUSP11, DUSP7, DYNC1I2, DYNC2I2, DYNLL2, DYNLT3, DYRK1B, EBPL, ECE1, ECHDC1, ECI1, ECM1, EDEM3, EDF1, EEF1E1, EEF2, EEFSEC, EFCAB14, EFCAB7, EFNB1, EGFL7, EGLN1, EGLN2, EHMT2, EID2, EIF2AK1, EIF2AK2, EIF2S1, EIF3A, EIF3E, EIF3G, EIF4A2, EIF4A3, EIF4E, EIF4EBP1, EIF4G2, EIF5, EIF5A2, EIF6, ELL2, ELMO1, ELMOD2, ELOB, ELOVL5, ELOVL7, EMB, EMC10, EMC2, EMC6, EMC8, EMID1, EML3, EML5, ENDOG, ENG, ENKD1, ENPP4, ENTPD1, ENTPD5, ENTPD6, ENTREP3, EPM2AIP1, EPOR, EPS15, ERAP1, ERCC6L, ERGIC2, ERI1, ERI2, ERLIN1, ERMP1, ERO1A, ERP44, ESCO1, ESCO2, ESF1, ESPN, ESRRA, ESYT2, ETFB, ETS1, EVA1B, EVC, EVI2A, EVI2B, EXOC3L1, EXOC5, EXOC6, EXOSC4, EXOSC5, EXOSC6, EXOSC9, F13A1, F2RL3, F8A1, FAAH, FAM107B, FAM110A, FAM110B, FAM111A, FAM120A, FAM120C, FAM174A, FAM43A, FAM53A, FAM89B, FANCE, FANCI, FAR1, FASN, FASTK, FBH1, FBL, FBRSL1, FBXL14, FBXL15, FBXL18, FBXL5, FBXL6, FBXO21, FBXO3, FBXO30, FBXO31, FBXO6, FBXW9, FCGR2B, FCGRT, FCHO2, FDX1, FDX2, FDXR, FGD1, FGD4, FGFR1OP2, FGFRL1, FGL2, FHL1, FIGNL1, FIZ1, FKBP10, FKBP8, FLYWCH1, FMO5, FMR1, FNDC3A, FNIP1, FOS, FOXD2, FOXN2, FOXP4, FPGS, FPGT, FPR1, FPR2, FRAT2, FRMD7, FRMD8, FRY, FUZ, FYTTD1, FZD8, FZD9, G2E3, G3BP2, GAB3, GADD45GIP1, GALC, GALK1, GALNT1, GALNT7, GALT, GAPVD1, GAR1, GAS2L1, GATA2, GATD1, GATM, GBE1, GBP7, GBX2, GCA, GCC2, GCNT1, GDA, GDAP2, GDI2, GEMIN7, GET4, GFER, GFRA4, GGPS1, GIPC1, GIT1, GLCE, GLIPR2, GLMN, GLRX, GLRX5, GMFB, GMPR, GMPS, GNAI3, GNAL, GNAS, GNAZ, GNG12, GNG5, GNL1, GNL3, GOLIM4, GP1BB, GP5, GP9, GPAA1, GPBP1, GPCPD1, GPD1, GPN2, GPR141, GPR4, GPR65, GPX4, GRHPR, GRIK5, GRIN3B, GRWD1, GSDME, GTF2H4, GTF2IRD1, GTF3A, GTPBP4, GTPBP6, GUF1, GUK1, GZF1, GZMA, H1-0, H1-10, H1-2, H1-3, H1-4, H1-5, H2AC25, H2AC4, H2AC6, H2AC8, H2AJ, H2AX, H2AZ2, H4C4, HADH, HAUS3, HAUS6, HBP1, HCAR2, HCK, HCN2, HDAC5, HDC, HELLS, HERC1, HERC4, HERC6, HES1, HES6, HEXB, HGH1, HIF1A, HINT2, HIPK1, HLTF, HMG20B, HMGA1, HMGCR, HMGN2, HMGN5, HMMR, HNMT, HNRNPA0, HNRNPA3, HNRNPH1, HNRNPH2, HOMER2, HOMER3, HOOK2, HOXA7, HOXB2, HPRT1, HPS1, HPS4, HPS6, HPSE, HRAS, HSD11B1, HSD17B7, HSD17B8, HSP90AA1, HSP90B1, HSPA12B, HSPA13, HSPA2, HSPA4L, HSPBP1, HYAL2, IBTK, ICAM4, IFI27, IFIT2, IGF2R, IGSF10, IGSF6, IGSF8, IL10RB, IL17RC, IL18RAP, IL1B, IL1RAP, IL1RN, IL31RA, IL33R, IL36G, IL3RA, IMP3, IMPA1, IMPA2, IMPDH1, INAFM1, INF2, INKA1, INO80B, INO80C, INPPL1, INSL3, INTS1, INTS13, INTS6L, INTS8, IPCEF1, IPO7, IQGAP1, IRAK3, IREB2, IRF2BP1, IRF3, IRGM, ISCU, ITCH, ITFG1, ITGA4, ITGAM, ITPK1, ITPR3, IVNS1ABP, JAG2, JAK1, JAK2, JAK3, JAML, JMJD1C, JMY, JOSD2, JRKL, KALRN, KANSL1L, KANSL2, KATNA1, KBTBD7, KCNA3, KCNB1, KCNG2, KCNK12, KCNK3, KCNN4, KCNS1, KCTD13, KCTD17, KCTD9, KDM1B, KDM4C, KDM6A, KDM7A, KEAP1, KHDRBS3, KHK, KIF11, KIF15, KIF18A, KIF20B, KIFC3, KLC1, KLC2, KLC4, KLF13, KLF16, KLF6, KLHL21, KLHL23, KLHL24, KLHL27, KLHL36, KLHL7, KMT2E, KNL1, KPNA1, KPNA2, KPNA3, KRAS, KRR1, KTI12, LAIR1, LAMB2, LAMP2, LARGE2, LARP4, LARP7, LAT, LBR, LCLAT1, LCN2, LCORL, LCP1, LDB1, LDHB, LEMD2, LETMD1, LFNG, LHFPL2, LILRA6, LILRB4, LIMS1, LIN54, LIN7C, LMAN1, LMBRD1, LMNA, LMO1, LNX1, LONP1, LPGAT1, LRFN1, LRFN4, LRIF1, LRP10, LRP11, LRRC24, LRRC40, LRRCC1, LRRK2, LRWD1, LSM4, LSM8, LTB, LTBP3, LTF, LY75, LY86, LYL1, LYN, LYPLA1, LYPLA2, LYRM2, LYSMD3, LYST, LZTS2, M6PR, MACROD1, MACROH2A2, MAD2L1, MAFF, MAGEE1, MAGI1, MAGT1, MALSU1, MAN2A1, MAN2C1, MANBA, MANEA, MAP1LC3A, MAP1S, MAP2K2, MAP2K4, MAP2K7, MAP3K1, MAP3K10, MAP3K11, MAPK8IP1, MAPK9, MAPRE1, MARCKSL1, MAT2A, MATK, MATR3, MAZ, MBD3, MBNL1, MBNL3, MBOAT2, MBTD1, MCAT, MCCC2, MCEMP1, MCRIP1, MCRIP2, MCTP1, ME1, MED14, MED24, MEGF8, METRN, MEX3A, MFAP3, MFNG, MFSD12, MGA, MGAM, MGAT4B, MGMT, MIA2, MIB2, MICU1, MIDN, MIER2, MIER3, MIF, MILR1, MIS12, MIS18BP1, MITD1, MKI67, MKLN1, MKNK2, MLF2, MLLT1, MLYCD, MMGT1, MMP17, MMP8, MMP9, MOB1A, MOCS3, MOGS, MON1A, MORC3, MOSPD1, MOSPD2, MOV10, MPC2, MPDZ, MPHOSPH10, MRAP, MRFAP1, MRI1, MRM2, MROH8, MRPL12, MRPL2, MRPL23, MRPL28, MRPL34, MRPL38, MRPL4, MRPL43, MRPL52, MRPL54, MRPL57, MRPS11, MRPS12, MRPS24, MRPS26, MRPS28, MRPS34, MRPS6, MRPS9, MS4A2, MSN, MSTO1, MTA1, MTCH1, MTCL2, MTF2, MTFR1, MTIF3, MTM1, MTMR12, MTMR6, MTPN, MTREX, MTSS2, MTUS1, MTX1, MVB12A, MVP, MYC, MYNN, MYO10, MYSM1, NAA10, NAA15, NAA16, NAA38, NAA50, NAB2, NAE1, NAGLU, NAMPT, NAPRT, NCAPG, NCAPG2, NCBP2, NCDN, NCKAP5L, NCOA4, NCOR1, NCOR2, NDRG1, NDUFA12, NDUFA13, NDUFA2, NDUFA6, NDUFA8, NDUFAB1, NDUFAF4, NDUFB2, NDUFC1, NDUFS2, NDUFS6, NDUFS7, NDUFS8, NDUFV1, NEDD4, NEIL3, NEK7, NEMF, NEMP1, NENF, NFE2, NFIC, NFIX, NFKB2, NFKBIB, NFKBIE, NFKBIL1, NHSL2, NIBAN2, NIFK, NINJ1, NIPA2, NLE1, NLGN2, NLRC4, NME2, NME4, NOA1, NOL11, NOL8, NOMO1, NOP53, NPAT, NPEPL1, NPEPPS, NPTN, NPTXR, NQO2, NR1H2, NR1I3, NR2F6, NRARP, NRAS, NRDC, NRTN, NSG1, NSUN5, NT5C3B, NTMT1, NTPCR, NUBP1, NUCB2, NUCLEOLIN, NUDC, NUDT14, NUDT16L1, NUDT4, NUDT8, NUF2, NUFIP2, NUP155, NUSAP1, NUTF2, NXT2, OAZ1, OCRL, OGFOD2, OGFR, OGT, OLFM4, OLR1, OPA1, ORC2, ORC3, ORC4, ORMDL1, OSTM1, OTUD6B, OXR1, PABPN1, PADI1, PAFAH1B3, PAICS, PAIP2, PAK2, PAK4, PALS1, PAN3, PANK3, PAPOLA, PAPOLG, PARK7, PARM1, PARP4, PARPBP, PBRM1, PBX4, PCBP1, PCBP4, PCDHGA1, PCDHGA10, PCDHGA12, PCDHGA2, PCDHGA3, PCDHGA7, PCDHGA8, PCDHGA9, PCDHGB2, PCDHGB4, PCDHGB6, PCDHGC5, PCIF1, PCK1, PCMTD1, PCNP, PCSK4, PCYT1A, PDCD10, PDF, PDGFB, PDIA3, PDIK1L, PDLIM7, PDS5A, PDS5B, PDXP, PEAR1, PEBP1, PEX11G, PEX14, PEX16, PF4, PFKL, PGAP4, PGLS, PGP, PHB1, PHB2, PHC2, PHETA1, PHF20L1, PHF6, PHGDH, PHIP, PHLDA3, PHLDB1, PIAS1, PIAS4, PICALM, PICK1, PIGA, PIGN, PIK3C2A, PIK3CB, PIK3IP1, PIK3R2, PILRA, PIM3, PIN1, PINK1, PIP5K1C, PITPNM2, PITRM1, PKIG, PKN3, PLBD1, PLCXD1, PLD1, PLD6, PLEC, PLEK, PLEKHF1, PLEKHJ1, PLEKHM2, PLK4, PLN, PLPP2, PLPPR3, PLSCR2, PLSCR3, PLXNA1, PLXNB2, PMEPA1, PMS1, PNO1, PNPLA2, PNPLA8, PNPT1, PNRC2, POFUT4, POGLUT1, POLA1, POLD1, POLD2, POLR2E, POLR2F, POLR2I, POLR3F, POLRMT, POMGNT2, PPAN, PPARGC1B, PPDPF, PPHLN1, PPIL4, PPIP5K2, PPP1CB, PPP1R12C, PPP1R13L, PPP1R14B, PPP1R16A, PPP1R35, PPP1R42, PPP2R3C, PPP3CB, PPP3R1, PPP4R3B, PPP5C, PPP6C, PPT1, PRC1, PRDM2, PRF1, PRIMPOL, PRKAA1, PRKCI, PRKCSH, PRKD3, PRKDC, PRMT1, PRMT2, PRMT6, PROM1, PROSER2, PRP4K, PRPF39, PRPF40A, PRPS2, PRPSAP1, PRR11, PRR5, PSMB10, PSMB5, PSMB8, PSMC6, PSMD1, PSMD3, PSME4, PSMG3, PSRC1, PSTPIP2, PTBP2, PTBP3, PTGER1, PTGER3, PTGES3L, PTMS, PTOV1, PTP4A1, PTP4A2, PTP4A3, PTPN14, PTPN18, PTPN22, PTPRC, PTPRCAP, PTPRS, PUF60, PUM2, PURA, PURB, PUS10, PUSL1, PYCR1, PYCR2, PYCR3, PYHIN1, QTRT1, R3HCC1, RAB11FIP2, RAB14, RAB27A, RAB31, RAB5A, RAB8B, RABAC1, RABEP2, RABGAP1L, RABL6, RAD17, RAD21, RAD54B, RAI1, RALGAPA1, RANBP2, RANBP6, RAP1GAP, RAP1GAP2, RAP2B, RAP2C, RAPGEF6, RARS1, RARS2, RASA2, RASSF4, RAVER1, RB1, RB1CC1, RBBP5, RBBP8, RBCK1, RBL1, RBM14-RBM4, RBM15B, RBM25, RBM27, RBM42, RBM5, RBM6, RBPMS2, RC3H2, RCC1L, RCC2, RCE1, RCN3, RCOR2, REC8, REEP2, REEP3, RELB, REPIN1, REXO1, RFC1, RFWD3, RFXAP, RGS18, RGS2, RHAG, RICTOR, RIF1, RING1, RIOK1, RIOK3, RLF, RLIM, RMI2, RMND5A, RNASEH2C, RNF126, RNF13, RNF166, RNF187, RNF19A, RNF2, RNF20, RNF208, RNFT1, RNGTT, ROCK2, ROMO1, RP9, RPE, RPGR, RPL10A, RPL13, RPL13A, RPL18, RPL18A, RPL27, RPL28, RPL29, RPL35, RPL36, RPL36AL, RPL38, RPL8, RPLP0, RPLP1, RPLP2, RPS10, RPS15, RPS19, RPS2, RPS20, RPS26, RPS5, RPS6KA3, RPS6KA4, RPS6KB1, RPUSD3, RRAD, RRAS, RRP12, RRP9, RRS1, RSBN1L, RSL1D1, RSRC2, RSRP1, RTN3, RTTN, RUNX3, RUVBL2, RYR1, SAC3D1, SACM1L, SAMD4B, SAMD9L, SAMHD1, SAP30L, SAPCD2, SART1, SBK1, SBNO1, SBNO2, SCAF1, SCAMP3, SCAND1, SCAP, SCARF1, SCFD1, SCO2, SCOC, SDCBP, SDHAF1, SDHAF2, SDHB, SDR39U1, SDSL, SEC23A, SEC63, SEH1L, SELENOM, SELENOW, SELL, SENP7, SERINC1, SERINC3, SERINC5, SERP1, SERTAD1, SESN2, SF3A2, SF3B1, SF3B4, SF3B5, SFT2D3, SGK3, SGO1, SGO2, SGPP1, SGTA, SH2D4A, SH3BGRL, SH3GLB2, SHANK3, SHCBP1, SHF, SHMT2, SHOC2, SIN3A, SIVA1, SIX5, SKA3, SKAP2, SKIC3, SLA, SLC12A6, SLC19A1, SLC1A4, SLC1A5, SLC20A2, SLC25A1, SLC25A19, SLC25A22, SLC25A33, SLC25A36, SLC25A39, SLC25A4, SLC25A47, SLC27A1, SLC27A2, SLC2A1, SLC2A3, SLC35A3, SLC35A5, SLC35E4, SLC37A1, SLC39A13, SLC3A2, SLC40A1, SLC52A2, SLC61A1, SLC71A1, SLC75A1, SLCO4C1, SLF1, SLF2, SLMAP, SLPI, SMAD2, SMARCAD1, SMARCD2, SMC1A, SMC2, SMC3, SMC4, SMC6, SMCHD1, SMCR8, SMIM13, SMIM15, SMPDL3A, SMYD5, SNAP23, SNRNP70, SNRPA, SNRPB, SNRPC, SNRPF, SNW1, SNX10, SNX13, SNX2, SNX20, SNX6, SOCS1, SOD2, SORT1, SOS2, SOX12, SP1, SP100, SP140, SP4, SPAG9, SPC25, SPCS3, SPHK2, SPIN1, SPINT2, SPIRE2, SPNS2, SPOPL, SPP1, SPPL2A, SPR, SPRY1, SPTA1, SPTLC2, SPTY2D1, SQOR, SREBF1, SREK1, SRF, SRM, SRSF10, SRSF3, SRSF9, SSB, SSBP4, SSR3, ST14, ST3GAL6, ST6GALNAC4, ST6GALNAC6, ST8SIA4, STAG1, STAG2, STAP1, STIL, STK17B, STK38, STRBP, STT3A, STX7, SUFU, SUGT1, SUMO1, SUSD3, SUZ12, SVIP, SYNCRIP, SYNJ2BP, SYPL1, SYS1, SYTL1, TAB3, TAF1, TAF10, TAF13, TAF1B, TAF1D, TAF6L, TANK, TAPT1, TARBP2, TARDBP, TAS1R1, TAX1BP1, TBC1D15, TBC1D16, TBC1D8B, TBCB, TBCC, TBCE, TBXA2R, TCF15, TCF3, TCOF1, TCP11L2, TDRD3, TENT5A, TEX10, TEX15, TEX264, TFDP2, TFEC, TFPI, TFPT, TFRC, TGFB1, TGFBR1, TGS1, THAP7, THEM6, THOC1, THOC2, THOP1, THUMPD3, TIGD5, TIMM10B, TIMM13, TIMM17B, TIMM44, TIMM50, TIPIN, TLCD4, TLE5, TLK1, TLNRD1, TLR4, TM2D3, TM6SF1, TM9SF2, TM9SF3, TMC7, TMCC2, TMED2, TMED7, TMEM106B, TMEM115, TMEM119, TMEM120A, TMEM121, TMEM123, TMEM134, TMEM135, TMEM143, TMEM150A, TMEM154, TMEM158, TMEM160, TMEM161B, TMEM167A, TMEM167B, TMEM168, TMEM170B, TMEM18, TMEM191C, TMEM205, TMEM209, TMEM223, TMEM238, TMEM242, TMEM259, TMEM39B, TMEM68, TMEM71, TMEM9, TMSB4X, TMUB1, TMX1, TMX3, TMX4, TNFRSF13B, TNKS2, TOMM20, TOMM34, TOMM40, TOMM6, TOP2A, TOP2B, TOPBP1, TP53, TPGS1, TPK1, TPP2, TPST2, TPX2, TRADD, TRAK2, TRAM1, TRAPPC6A, TRAPPC8, TRAPPC9, TREM1, TRIM27, TRIM58, TRIM59, TRIM8, TRIP12, TRIP6, TRMT1, TRMT112, TRMT61A, TRNT1, TRPM2, TRPM7, TSEN34, TSEN54, TSFM, TSLIG3C, TSPAN17, TSPAN2, TSPAN3, TSPO, TSR3, TSSC4, TSSK6, TTC16, TTF1, TTL, TTLL11, TUG1, TUSC1, TUT7, TVP23B, TXLNG, TXNDC16, TXNL4A, TYMP, TYSND1, U2SURP, UAP1L1, UBA3, UBA52, UBA6, UBALD1, UBE2D3, UBE2J1, UBE2M, UBE2O, UBE2S, UBE2W, UBR1, UBXN1, UBXN2B, UBXN6, UCHL5, UCK1, UCK2, UCP1, UGP2, UIMC1, UNC119, UQCC2, UQCR10, UQCR11, UQCRC1, UQCRQ, USE1, USO1, USP14, USP15, USP3, USP33, USP34, USP45, USP46, USP47, USP9X, UTP14A, UTP6, VAMP3, VAMP5, VAMP7, VARS1, VBP1, VCF1, VCL, VEGFB, VGLL4, VKORC1L1, VLDLR, VMA21, VPS13B, VPS26A, VPS35, VPS4B, VPS50, VPS52, VPS54, VWA1, VWF, WAC, WBP1L, WDHD1, WDR18, WDR37, WDR44, WDR46, WFS1, WHR1, WLS, WRN, WSB1, WWP1, XDH, XK, XPO1, XRCC4, XRN1, XRN2, YDJC, YIF1B, YIPF3, YIPF6, YME1L1, YPEL3, YTHDF3, YWHAE, YWHAZ, ZBED3, ZBTB22, ZBTB41, ZBTB45, ZBTB6, ZBTB7A, ZC3H14, ZC3H6, ZC3H7A, ZCCHC3, ZDHHC1, ZDHHC13, ZDHHC20, ZDHHC8, ZFAND3, ZFP36, ZFP36L2, ZFP62, ZFPL1, ZFPM1, ZFTRAF1, ZFYVE21, ZGRF1, ZHX1, ZMAT5, ZMIZ2, ZMPSTE24, ZMYM2, ZMYM5, ZNF148, ZNF219, ZNF292, ZNF431, ZNF445, ZNF496, ZNF638, ZNHIT2, ZNRD2, ZNRF2, ZRANB2, ZWILCH
